Paper: PMC8045948
Source: Rummagene, which extracts columns of genes from supplementary tables. Genes are given as human symbols even where the study used another organism, and not in the table's order.

Column: ACEL-20-e13325-s001.xlsx-Plasma-Proteome-Unnamed_2
Caption: the direction. The results of the proteins meeting these criteria are presented in Table **S1**  Table S1  Click here for additional data file
Genes (211): LGALS3 THBS4 GTF2I CLIC5 SPARCL1 EIF5 IGF1 SPINK5 SERPINC1 LRPAP1 EIF3J MPO LPO CXCL16 CAT SMAD2 DCTPP1 SIAE PLG APOA2 MAPK3 DOK2 APCS IDUA PTN ESAM EGFR FABP3 PAFAH1B2 SIRT5 NBL1 ANGPT1 ANXA2 SERPINA3 FN1 IGFBP7 AZGP1 EFNA5 BPI MAPK14 SOD2 CD36 LILRB2 GPD1L TXNIP S100A4 PPIL2 PPIH TNFRSF1B RIDA SGCB SPON1 ERBB3 RHOG CA6 CD47 INHBA SAA1 ACYP2 CBR1 SAA4 TXN RETN LGALS1 ASCC1 CKM CFI ANXA6 CD55 CGA CRISP3 TNC PLAUR YWHAQ CRP LRP1 FAS CTSH UBXN4 TFPI CST2 LRRK2 TYK2 BGN GPX7 RPS3A UFM1 ASAH1 CNTFR APOA1 MB STAT1 GNLY AHSG PRCP PPT1 TYRO3 CTSB RNASE3 HP PYGL NAAA LTF DCTN2 HSPA1A EGF COL18A1 TIMP1 FGA IGLL1 MFAP5 GNS ANXA1 ADH1B CHI3L1 RARRES2 TWF1 PSMA1 CAPG C9 TNFRSF10D TXNDC12 RBM3 BSG SRSF7 SERPING1 CST3 IGFBP6 MFGE8 DCN CCL14 PGD LGALS3BP EIF3G PIGR MFAP4 ALB SRSF6 CEMIP2 C3 GP1BA CRKL HSD17B10 CCL18 TUBA4A IGFBP2 GRN RCN2 GRB2 CD209 TBCA CIRBP MAPK1 IGFBP5 PRSS1 POSTN SFRP1 EFNA4 GOT1 GPI CNDP1 PCBP1 TGFBI IGFBP4 APMAP FCN3 GGA3 TPM3 CD163 HNRNPA2B1 SEC13 CST5 CA3 RBM39 COTL1 CFD CBS SCO1 CST1 JAM3 VEGFA LGALS4 HDGFL2 TIE1 CHKB CTSS CPNE1 FAM3D DHX9 AGRP TNFRSF1A PEBP1 FGG HK1 THYN1 CILP SOD3 MMP9 SIGLEC7 GSN RPS7 SELP TF CTSZ STAT3 AKR1A1 CRK TGFB1 BLVRB CCL16 ITIH2
